Paper: PMC4153397
Gene lists read by software from the paper's tables and supplementary files (Rummagene). Names were converted to human gene symbols, whatever the organism studied; row order is not kept.

Column: v1.xml-Table_1-Antigen
Genes (6): ADGRA3 ID4 KIT UTF1 WT1 ZBTB16
